Source: Rummagene, which extracts columns of genes from supplementary tables. Genes are given as human symbols even where the study used another organism, and not in the table's order.

Genes (5): PPT2, ZDHHC13, ZDHHC20, ZDHHC24, ZDHHC5
Column: BRB3-15-e70818.nxml-TABLE_1-Gene; BRB3-15-e70818.nxml-TABLE_2-Gene; BRB3-15-e70818-s002.xls-Supplementary_Table_S1-Supplementary_Table_S1_Instrumental_variables_for_Palmitoylation_genes; BRB3-15-e70818-s002.xls-Supplementary_Table_S1-Unnamed_24; BRB3-15-e70818-s002.xls-Supplementary_Table_S2-Supplementary_Table_S2_MR_Effects_for_each_instrumental_variable; and 1 more

Paper: PMC12405600
